Paper: PMC12714700
Source: Rummagene, which extracts columns of genes from supplementary tables. Genes are given as human symbols even where the study used another organism, and not in the table's order.

Column: 41541_2025_1303_MOESM1_ESM.pdf-0-Antigen
Genes (7): CCR7, CD69, CXCR5, CXCR3, CD8A, CD4, CD40LG

Column: 41541_2025_1303_MOESM1_ESM.pdf-1-IFNg
Genes (5): IL4, IL13, IL17A, TNF, IL2
